Paper: PMC3270041
Source: Rummagene, which extracts columns of genes from supplementary tables. Genes are given as human symbols even where the study used another organism, and not in the table's order.

Column: ehr225.nxml--Gene
Caption: Table **2**  Categories of single nucleotide polymorphisms typed by the Cardiovascular Biomarkers Genetics CollaborationSORT1MIA3FMN2intergenicAPCMTHFD1LCDKN2B (d)CXCL12 (d)ADAMTS7SMAD3CDH13 (d)VSTM2BSEZ6LFTOLPLABCA1LIPCCETPCLPTM1APOBLDLRAPOC1/APOEANGPTL3SELPFAM5B (d)GCKRBAZ1BLPAR1 (d)APOA5CIDEA (d)
Genes (28): VSTM2B CIDEA GCKR ANGPTL3 LIPC ADAMTS7 SMAD3 ABCA1 CLPTM1 APOB CDKN2B BRINP2 MTHFD1L SORT1 CXCL12 APC LPL CDH13 FMN2 APOA5 CETP BAZ1B SELP LPAR1 SEZ6L FTO MIA3 LDLR
